Gene lists read by software from the paper's tables and supplementary files (Rummagene). Names were converted to human gene symbols, whatever the organism studied; row order is not kept.

Genes (75): GNE, TYMS, FDFT1, PRC1, GART, PNP, ACAT2, HMGCS1, TOMM40, SLC2A3, INSIG1, ACOT7, ACSL3, ALDH18A1, MTHFD1L, CLIP2, SLC2A1, GLS, FH, APOBEC3B, XYLT1, GCH1, MACROD1, NT5E, NDUFB11, LDHA, CSPG4, GLUL, OXCT1, ADA, GMPS, FKBP5, MSH2, AK4, ACTN1, CCN4, UBE2C, SHMT2, DUT, MMAB, DHCR7, FADS2, ACLY, VAV3, CHST11, GLDC, GOT2, FDPS, LBR, ECI1, PPAT, EPHA2, CTPS1, MDH2, SQLE, PYCR1, ARHGEF7, DHCR24, NME4, HPRT1, DHFR, BCAT1, IDI1, IDH3A, FADS1, PDCD5, PHGDH, OGDH, MCM6, PFKP, LIG1, OAS2, FASN, GSTO1, DCTPP1
Column: mmc4.xlsx-Table3-Unnamed_2

Genes (56): ALG8, CHST14, GALNT1, GALNT13, UGGT1, MGAT4B, B3GALT1, XYLT1, DPAGT1, GALNT7, HS3ST1, HS6ST2, ST3GAL5, ALG6, DPM1, B3GAT3, UGCG, B4GALT6, EXTL3, B4GALT2, CHST6, GALNT9, B4GALNT1, POMT2, CHST1, CHST5, CHSY1, ALG1, FUT9, GALNT4, FUT1, GAL3ST1, C1GALT1, B3GALT6, CHST12, ST3GAL6, ALG3, ST3GAL1, MGAT1, B4GALT1, CHST11, B3GALNT1, B4GALT5, ALG2, GALNT12, MGAT4A, ALG5, ST6GAL1, GXYLT1, ST3GAL4, B3GALNT2, B3GNT5, GCNT2, GCNT1, GALNT18, MGAT2
Column: mmc5.xlsx-Sheet1-Unnamed_1

Paper: PMC10958118
